Gene lists read by software from the paper's tables and supplementary files (Rummagene). Names were converted to human gene symbols, whatever the organism studied; row order is not kept.

Genes (5): IL6, MMP13, PRG4, RUNX2, SOX9
Column: ijms-25-13623.nxml-Table_1-Gene_Name

Paper: PMC11727720
